Paper: PMC5679598
Gene lists read by software from the paper's tables and supplementary files (Rummagene). Names were converted to human gene symbols, whatever the organism studied; row order is not kept.

Column: pone.0186759.s002.docx-0-Signal_sequences_Junction_sequences_between_signal_and_ChABC_gene_2
Caption: All constructs were confirmed by sequencing. The sequences of the junctions are given in **S1 Table**  Sequences of the junctions between the different signal sequences and the 5’ end of the ChABC gene.(DOCX)  Click here for additional data file
Genes (5): GCA, AGT, TBXT, ATM, PRL

Column: pone.0186759.s002.docx-0-Signal_sequences_Junction_sequences_between_signal_and_ChABC_gene_3
Genes (5): GCA, MMP2, GUCY2C, GDNF, TBXT
